Paper: PMC7851174
Gene lists read by software from the paper's tables and supplementary files (Rummagene). Names were converted to human gene symbols, whatever the organism studied; row order is not kept.

Column: 41467_2020_20578_MOESM4_ESM.xlsx-Supplementary_Data_2-Ensembl_ID
Caption: regulation (highly tissue-specific sGenes), 81 of which did not display tissue-specific expression (Supplementary Data **2**)  Supplementary Data 2
Genes (463): TMEM134, PIK3R4, GLYR1, PACSIN2, SIPA1, RELA, HIF1A, SLC39A4, ZMIZ2, ATAD3B, ZZEF1, RAB10, PI4KA, GDPD5, FTH1, ETS1, TMEM167A, SERTAD2, USP22, SCRIB, SNX12, GSTZ1, MLH1, LETMD1, CCT2, KDM4B, MPP1, REPIN1, GSPT1, RFTN1, UMAD1, BACH1, OAT, FAM219B, COMMD1, SEC62, NBN, TM9SF1, SMIM14, CCDC88B, RAB6A, TMEM70, MAP3K11, KIDINS220, PARL, TIA1, SGPL1, LRSAM1, CDC73, GMPR, VPS35, CAPZB, DDX23, ASNS, RNF25, NDUFA9, CAPZA2, PHF20L1, ZMPSTE24, PSPC1, MARCHF6, IMPDH1, TIMM8B, EPC1, KPNA4, ATF6B, DMAP1, FHIP2A, TAB2, BAZ2A, VPS4B, ASNSD1, NDST2, MTHFD1, DDX50, SRRM1, ATP9B, VCF1, DUSP28, FYRD1, LYRM1, N4BP1, SSR3, HAUS4, SMARCC1, TRAF7, PCNX1, G3BP1, CCNK, XRCC1, ASB8, PTPN4, NAGPA, SBF2, GNS, ATF7IP, USP3, ZDHHC5, EIF4A2, PPP1R12A, ZNF653, SNRPF, ZSWIM8, TMEM62, HMOX2, MTHFR, LPCAT1, LMBR1, GTPBP2, PPP1R16A, FHL1, DDX56, EXOSC3, DCTN2, APBB3, PHB1, ENO2, PDLIM2, TTC17, C8orf58, PRKACA, CTDP1, DLD, PPP4R3A, PHC2, NDUFS1, VCL, TBC1D23, ATOSB, CIRBP, NT5C3A, SEPTIN9, CDAN1, UBE2G1, UROD, ARNT, UXS1, DALRD3, IKBKB, CBLL1, SCFD1, MRPL48, TMEM161A, SLC37A4, MGLL, HTT, HCFC1R1, IK, MATR3, UBE2W, PEX16, SCMH1, ZFYVE1, CAMTA2, DNASE1, YAF2, SUPT7L, GLB1, XAB2, RBM7, CRBN, VPS51, DHCR7, CYB561D2, GTF2IRD2, LARP7, ARHGAP45, AKAP8L, KAT2B, MARS1, KMT2C, NRM, ABI1, SPTLC2, ARRDC3, NSMCE1, WIZ, ZFYVE16, BBIP1, UBN1, SAP30BP, TMED4, IQGAP1, XPO6, TBC1D14, UBR5, RPL26L1, MTA1, NUDCD3, COG1, SLMAP, DMXL2, PARP1, SNU13, DNAJC14, IQCB1, HAUS7, POLR2H, VMP1, SSBP2, RNPS1, SERPINF1, PSMD2, PPM1A, PPOX, CRNKL1, CSNK1A1, DCTN6, HYCC2, SAFB2, CAPN3, MAD1L1, TPR, ITM2B, STXBP3, FLT3LG, DICER1, DPP9, NPM3, AMZ2, TMUB2, TBC1D5, POLB, AHCTF1, HDGF, DHX58, CLTC, PIGL, TMEM150A, RUBCN, KAT6A, MCM7, RAF1, RHOF, RPA1, LACTB, HERC4, GABBR1, HYOU1, TRIM25, CREB1, DYNC1H1, QKI, GRAMD4, SCAF11, ZNF800, DPF2, RRP12, COG5, PDZD8, KLHDC2, GLS, SWI5, PSEN1, RFFL, CLN6, RC3H2, ZPR1, MKLN1, SLC9D1, ATR, KPNA1, STX6, RNMT, RNPEPL1, TMEM63B, NR3C1, NSL1, ACIN1, ICAM3, KCTD2, EIF2B2, UBE2V2, TBC1D2B, LDLRAP1, SLC39A9, TECR, ELP1, COMMD10, EIF2AK2, EVL, PHF3, PPRC1, IL32, ZNF277, HAT1, HSPA8, ABCF2, MARK4, NAPA, TOM1L2, SZT2, ENO3, ERI3, ERGIC2, SRPK1, PSME3IP1, LIPA, DGCR2, ANXA5, RUVBL1, XBP1, FANCG, PPP4R2, DIS3L2, PPP1R10, PHF12, PARP16, NRF1, SMARCA2, NPRL2, PPME1, MON2, RALGAPB, ATG12, PTPRA, SH3GL1, IMMT, COMTD1, CYFIP2, RNF141, PFKM, SPPL3, RTF1, NUP62, ECHDC1, ARMC8, APOL3, WWP2, INPPL1, MAPRE3, ACTN4, TTLL12, NUP133, CALU, TSN, RPS6KA4, NT5C2, SDHB, PNKD, MAP2K2, RBM33, TBP, SSBP3, DYM, TOR1AIP2, RAE1, PEMT, DGKD, DYNC1LI1, CABIN1, METAP2, NOLC1, ZFAT, CDK2, CORO1B, ATG13, ZFC3H1, RBM14, TANGO2, HGSNAT, FAM234A, OAZ2, AZIN1, ICAM2, HSDL2, CNOT7, SGF29, TLK1, FNBP1, SIL1, PPP3CC, RABGAP1L, TMEM59, DENND4B, CLSTN3, TCF3, ITPK1, PAPSS1, PDLIM5, IDH3B, PARN, MNT, NECAP1, INPP5A, MAPK14, DDX59, PRPF40A, WDR59, PWWP3A, ZDHHC12, TMEM184B, ACAD9, LRRC8A, HNRNPC, PRPF8, RCC1, THOC6, NDST1, CHD1L, GALE, SLC16A3, ANKH, CPD, ZNF746, ATP8B2, ZNF687, EML4, KMT2E, ARL8B, HP1BP3, TLE3, ELF2, CCAR2, MIB2, SLC25A45, CPT1B, IWS1, XPO7, KIAA0930, CFAP298, CEP350, STIMATE, RBBP7, SF3B3, CIAPIN1, EXOC4, STAT5A, IFT52, NIPSNAP2, ZNF274, C11orf58, SCO1, MAPRE2, FASTK, SNW1, ARFGAP2, TMEM123, SLC44A2, CCT4, ADD1, NIPBL, CREBRF, WRAP73, SCP2, PGAP2, GRAMD1A, FIP1L1, GOSR1, ZNF143, BRD8, TRMT2A, SEC11A, NDEL1, NAGK, LITAF, GLUL, SDF4, TUT4, PHF23, MSI2, CIZ1, NTHL1

Column: 41467_2020_20578_MOESM3_ESM.xlsx-Supplementary_Data_1-g1_splicing
Caption: We focused on a set of **1**  Supplementary Data 1
Genes (239): PIK3IP1, STYXL1, FXYD1, PMM2, AIMP2, STPG1, NUP43, TRNT1, MAPKBP1, TMEM120B, LIMD2, MTFP1, MRPL21, WIPI1, HSPBP1, PSMB4, NAPRT, FAM76B, VCL, CALML4, TMEM263, DDX55, PIGF, SQSTM1, COMT, PPFIA4, COMMD5, TMEM129, PPP4C, ECM1, SLC4A2, PIH1D1, PHLPP2, TM2D2, PSMA1, UEVLD, YPEL3, TCEA2, DUSP28, CYGB, ADPRM, KRTCAP3, CAP1, GPR146, RNF167, CUX1, COG4, SRP14, SLC31A1, ARHGAP9, RAB4B, DRC4, MAX, PHLDB2, SACM1L, ABCA7, AAMDC, COL1A1, ETFDH, FUZ, JMJD4, TP53I13, NME3, P4HA2, M6PR, FXYD3, XRCC3, TUBGCP6, FAM228B, MUC1, JUND, MRPL27, PPP1R14A, PCYT1A, RETREG2, R3HCC1, UQCC5, RAB24, KANK3, LGALS8, USE1, BIN3, PGAP6, TSEN54, UBALD2, ERLEC1, SBF1, NR1H3, WBP2, IRF6, PARP10, SGSH, MFSD12, GCFC2, MYL12B, CLCN6, APRT, TOX4, COQ8A, ACOT8, TMEM220, SLIRP, ZNF577, NAXD, RABGGTA, FERMT3, MRPL51, NMRAL1, C9orf78, GOLGA8A, PARVB, OLFML1, CFL1, CHTF18, INPP1, BAIAP2L1, NUP50, ATXN1L, PRPF18, SH2D3A, SRD5A1, CMC2, RHOT2, IRF7, MYO5C, RSRC2, TULP3, ACSF2, S100A14, RSAD1, PGS1, SNRNP25, BCS1L, IVD, ZNF584, TOR1A, TM6SF1, S100A13, ACSS2, ARL6IP4, TMEM176B, GDPD3, CCHCR1, ABI3BP, ADCY3, WDR86, DCTN2, TMBIM1, VARS2, CNN2, NDUFS8, TMED5, COL16A1, HCLS1, DDX49, ANKRD9, CPSF3, ANKRD42, CCDC146, CTU2, C2CD2L, GSTM2, LGI4, RNASEH1, TOM1L1, SNX5, SPAG8, DUSP18, EFEMP2, NDUFB2, TMED4, PLA2G4B, TPD52L1, TMEM175, CKLF, FHIP2B, LIME1, ZDHHC16, ALDH6A1, THAP8, RARS2, POGLUT1, GSTO2, TMEM80, AP3M1, PSMG1, PMF1, JMJD8, STAT1, ANTKMT, MAMSTR, PNKP, POLL, TRAPPC13, TRPV2, PACSIN3, SLU7, CFAP410, CLPP, ABHD5, SNF8, ZNF552, ZNF410, SCRN3, TAF10, ZNF614, SNIP1, DDX24, CCDC17, SNED1, NUDT5, RPLP2, BTN3A2, MIOS, MORN1, LIN7B, SYNC, SLC44A3, MKNK1, POP5, VPS11, MUS81, MLKL, CHLSN, PNPLA2, TMEM176A, HAGH, TBC1D17, DPH3, SPRTN, TMEM91, FXR2, RECQL, AIF1, TNXB, MLX, MFGE8, CA11, ZNF559

Column: 41467_2020_20578_MOESM3_ESM.xlsx-Supplementary_Data_1-g2_expression
Caption: We focused on a set of **1**  Supplementary Data 1
Genes (254): PRRC2A, CENPO, SPHK2, CENPN, NDUFA7, EIF2B1, PBRM1, RPUSD1, MRPL28, GOLT1B, IAH1, FASTK, ALDH16A1, ANKMY1, RHBDL1, GOLGA8B, GNB5, TRPT1, HIBCH, MTHFR, SGCA, MADD, GAK, FRMD4A, CIRSR, ACP2, RHNO1, ARVCF, HAPLN3, S100A1, ARFGAP2, RNF166, TECPR2, PNKD, CNN3, STRADA, TAP1, AP1G1, RGS19, TRIOBP, ZBED8, LOXL2, MOB3C, SEC61A2, INTS4, TARS2, ACSF2, CHLSN, ZNF584, LIMD1, SNW1, TMEM176B, ALDH3B1, DEAF1, SLC26A11, TMEM183A, TFG, MDH2, GGT7, COPB1, ALKBH1, WDR81, POGZ, FNTB, CARS2, CDC42BPA, NRBP1, BRI3, ZCCHC8, HMBS, IST1, CCDC90B, CCDC18, COX11, EFEMP2, ADCK2, DDX56, TCF19, HEATR1, MROH6, MRNIP, PPFIBP2, S100A16, GPER1, GTF2H4, ZNF177, PSEN2, PMS2, DGKQ, TMEM176A, HINFP, CHTOP, LGI4, KLC1, BRSK1, EXOSC1, FZR1, QRICH2, TGM1, TP53I3, ZNF432, PPFIA3, UBE2Z, MTERF2, SLC2A4RG, RBBP4, MYO9B, ARHGAP45, CRIPT, TMEM8B, RAB2B, MYL12A, TCIRG1, TSG101, SMG5, ZNF562, DNALI1, OXNAD1, THBS3, PPT1, EIF2AK4, NSUN2, ZNF649, EGLN2, FXYD1, EGLN1, MARS1, CRACR2B, CHAD, GOLGB1, PLEC, GIT1, ATF6B, ABCB9, PRCD, NUB1, TOR1A, NIPAL3, TK2, B9D2, ZFP30, MTERF4, COASY, MRPL19, ADAM9, ABCA7, GSAP, IQCN, AP3M1, BRWD1, PSMB9, PFKL, WDR90, ALKBH7, DYNLT2B, S100A14, CPVL, ITGB1BP1, MBD6, XYLT2, ABHD10, FAHD1, HDDC2, TBX6, CLIP3, PPID, BAHD1, SLC23A3, RNF215, PIDD1, SLC35E4, GSTO1, FKBP15, SLC51A, LIMK2, ADK, ILK, MUS81, SPINT2, TOR1B, KLRG1, UNC13D, PRELID1, PTOV1, RHOF, GALNS, SNAP47, EPS8L2, HDAC10, GSTM4, PPP6R2, ZNF7, TACC3, GPR146, PHRF1, HDGFL3, PDLIM4, PAQR6, ZFYVE21, RNF25, TRIM23, JMJD7, PARVG, SH2B2, SOX15, BTN2A2, PIEZO1, CRBN, TMEM220, ENO3, EME2, MGME1, NCAPD2, SCO1, COPE, HMOX2, PCMT1, FXYD7, NASP, RER1, TMEM39A, TRIP10, MAPK3, CCDC78, TRAF3IP3, SNX21, ZNF586, RHBDF1, GLS, LRRC75A, PTGR2, SF3B3, RASIP1, DPCD, CCAR2, DNAH17, AKT1S1, LLGL2, RNF10, CARHSP1, RFWD3, IFI27L1, IGHMBP2, SLC35A1, CLN6, CEP57, FXYD3, ARSG, PEF1, MED25, ZBTB46, DBNDD1, ANO10, LIN52

Column: 41467_2020_20578_MOESM7_ESM.xlsx-Supplementary_Data_5-RBP
Caption: of genetic variants on RBP binding sites, we obtained eCLIP peaks in HepG2 and K**5**  Supplementary Data 5
Genes (113): GRWD1, HNRNPC, YWHAG, KHDRBS1, EIF3D, RBM5, SUGP2, GTF2F1, EWSR1, DGCR8, NPM1, SFPQ, GEMIN5, HNRNPA1, FASTKD4, SMNDC1, BCCIP, FMR1, BUD13, SBDS, EXOSC5, U2AF2, PUM2, SAFB2, YBX3, CPSF6, UCHL5, SRSF7, DKC1, POLR2G, IGF2BP3, NCBP2, LIN28B, ILF3, HNRNPK, TAF15, RBFOX2, TARDBP, HLTF, LARP4, EIF3H, SF3B1, SLBP, HNRNPUL1, PTBP1, PPIG, FKBP4, SND1, RBM15, SRSF1, TRA2A, ZRANB2, EFTUD2, METAP2, SUB1, NSUN2, NOLC1, UPF1, FASTKD2, HNRNPU, RO60, DDX59, GRSF1, DDX3X, HNRNPM, SF3A3, NONO, AARS1, SLTM, SUPV3L1, FTO, NKRF, TIA1, GPKOW, RBM22, AKAP8L, KHSRP, AGGF1, PCBP2, DDX6, XRN2, FUBP3, ZNF622, EIF4G2, DDX55, PUS1, IGF2BP1, XPO5, DDX24, FXR1, U2AF1, RPS11, DDX42, MTPAP, LARP7, QKI, RPS3, CSTF2T, DHX30, DROSHA, XRCC6, NOL12, IGF2BP2, SERBP1, PRPF8, SRSF9, SF3B4, FAM120A, FXR2, CDC40, PPIL4, LSM11, GNL3
